Paper: PMC9837836 (part 1 of 3)
Source: Rummagene, which extracts columns of genes from supplementary tables. Genes are given as human symbols even where the study used another organism, and not in the table's order.

Column: NIHMS1854082-supplement-4.xlsx-alzRG-Unnamed_1; NIHMS1854082-supplement-5.xlsx-DRUG_TARGET-node; NIHMS1854082-supplement-5.xlsx-DEG_for_microarray-node; NIHMS1854082-supplement-5.xlsx-DEG_for_bulk_RNA-seq-node; NIHMS1854082-supplement-5.xlsx-DEG_for_proteomics_study-node; and 3 more
Caption: out of 156 formed the largest connected component within 294 PPIs (Figure 3A and **Table S3**)
Genes (155): GET3, ACTG1, TANC1, CLASRP, LIMS2, NCS1, AARS1, BCAP31, PICALM, FAM120A, TSPAN5, CLEC5A, DDRGK1, SH3BP5, APOE, YOD1, SLC25A10, CCDC134, MOV10, PIP5K1C, SLC1A5, TOP1, MAPKAPK2, RUNX1T1, DAAM2, MAD2L2, MARK4, FGFBP2, PTPMT1, MPRIP, MYO1E, PXN, TCOF1, GZMK, ATP2B1, HOMER2, TXLNG, ACTL6B, SPEN, EPB41L3, DTX2, NCSTN, CPLX2, CDK5, MRTFA, GJB1, TMEM43, PAK2, SLC33A2, ENO1, APP, TRAM1, FERMT2, HPCAL1, FYN, YEATS4, SPRED2, TGFB2, IL33R, GOLM2, SEC22A, CKAP5, TIMM50, ITGB1, STAM, GIMAP5, HERPUD2, FAM117B, ERLIN2, P2RX7, HSPA5, ROBO3, ORMDL3, TOMM40, MS4A2, FARP1, NECTIN2, TXNDC5, KIF23, FRMD8, GATA2, CCN2, CHD8, FOXG1, EXD2, TNS3, ABCA1, BACE1, BIN1, RNF185, FBLN1, YBX1, IER3, SCYL2, SF3B1, CSNK2A1, ODF4, QTRT1, MAPRE2, NPHP1, STAU1, HSPG2, CBL, TNK2, EBP, PTK2B, ATF3, CDC5L, FBL, CPSF7, SLC38A2, PTGDR, MAPK7, SCD, CHTOP, CACNA1I, RALGPS1, KLF4, SYN1, MPDZ, OPA1, MADD, APOL2, GSK3B, BCL3, THRAP3, APMAP, MEF2D, CSNK1G1, CDCP1, KCNIP4, VSNL1, SIK1, GRAMD1C, ORMDL1, CFTR, MAPT, VAV1, NQO2, RHEB, CLIC3, IMPDH2, CLU, TSNARE1, PLEC, JSRP1, TMEM17, WDFY3, DAG1, HK2, PDE1A, ZDHHC7, BNIP1, ARID1B, ATF2

Column: NIHMS1854082-supplement-4.xlsx-alzRG-Module_Edges
Caption: out of 156 formed the largest connected component within 294 PPIs (Figure 3A and **Table S3**)
Genes (65): CLU, CSNK2A1, MEF2D, ATF3, DDRGK1, NCSTN, BNIP1, SCYL2, HSPG2, CDK5, FYN, FOXG1, CBL, ABCA1, MS4A2, ATP2B1, ITGB1, STAU1, SLC38A2, SPEN, AARS1, LIMS2, THRAP3, TIMM50, APP, SLC25A10, VSNL1, BCL3, ACTG1, CFTR, YEATS4, FERMT2, TOMM40, MOV10, BCAP31, HSPA5, NECTIN2, YBX1, BIN1, FBL, ERLIN2, YOD1, CCN2, CDC5L, ENO1, PAK2, NCS1, HPCAL1, TSPAN5, TCOF1, FBLN1, STAM, APOE, EBP, SEC22A, PTK2B, RUNX1T1, MAPRE2, TOP1, ATF2, MAPT, GSK3B, SLC1A5, NPHP1, DAG1

Column: NIHMS1854082-supplement-4.xlsx-alzRG-Unnamed_7
Caption: out of 156 formed the largest connected component within 294 PPIs (Figure 3A and **Table S3**)
Genes (115): FBL, PIP5K1C, HOMER2, CHTOP, APMAP, ZDHHC7, PTGDR, MAD2L2, IER3, PICALM, FBLN1, PDE1A, SPRED2, GSK3B, TIMM50, CHD8, TMEM17, FERMT2, MEF2D, PXN, CCDC134, RNF185, BNIP1, FGFBP2, CDK5, MARK4, WDFY3, SPEN, HK2, CFTR, FYN, RALGPS1, CLIC3, PLEC, SF3B1, APOE, ROBO3, KIF23, HSPG2, CLASRP, TNK2, MRTFA, GOLM2, DDRGK1, EPB41L3, GRAMD1C, MAPRE2, TNS3, TRAM1, CPSF7, PTK2B, CPLX2, GZMK, ARID1B, TMEM43, ODF4, SIK1, TOMM40, NQO2, ERLIN2, EBP, THRAP3, TSPAN5, KLF4, HSPA5, LIMS2, TXNDC5, SCYL2, ENO1, ORMDL1, ACTL6B, NPHP1, STAU1, PTPMT1, ITGB1, ORMDL3, MYO1E, MAPT, GIMAP5, APP, TOP1, CSNK2A1, OPA1, TANC1, MPDZ, PAK2, MS4A2, BACE1, CKAP5, SLC38A2, MAPKAPK2, KCNIP4, QTRT1, RHEB, NCSTN, YEATS4, SCD, ATF2, DTX2, CSNK1G1, TGFB2, IL33R, FAM120A, SYN1, FRMD8, MAPK7, VAV1, MOV10, BCAP31, YBX1, TXLNG, CLU, FOXG1, GJB1, SH3BP5

Column: NIHMS1854082-supplement-4.xlsx-RWR_prediction-Prioritized_genes_restart_prob_0_01
Caption: out of 156 formed the largest connected component within 294 PPIs (Figure 3A and **Table S3**)
Genes (90): SYK, CLU, BGN, PPP1R37, TCTN1, JPH3, LYPD3, BCAM, ABCA7, MOV10, MEOX2, SGTB, VSNL1, ANTXR1, PTK2B, CHRNB4, ARVCF, ARHGAP26, TOP1, CHRNA2, MYO16, STEAP1, HSPG2, CDK15, NXF1, FARP1, KRTAP10-5, IFT54, PVR, APOE, RELB, HERC2, APH1B, AHNAK, IRF2, STK11, DLK1, VCP, CHRNB2, SELENOO, TRH, BZW2, LIN28B, LYN, NRXN1, ABI3, APP, NFIC, TEX44, STEAP1B, MANSC1, PPP1CA, GALNT6, PICALM, PCSK6, SORT1, APOA2, CDC5L, BIN1, SCARB1, IL6, MARK4, UBQLN4, LLGL2, BCL3, BSG, GABRA3, VKORC1, HYI, SPRED2, CLK1, PMCH, CHRNA4, SQSTM1, STK24, INSIG1, KRTAP10-8, CLASRP, YEATS4, CR1, ADAMTS4, DST, CHRNA3, PSENEN, WDR83, TYROBP, HTR3A, TOMM40, SZT2, NECTIN2

Column: NIHMS1854082-supplement-4.xlsx-RWR_prediction-Prioritized_genes_restart_prob_0_1
Caption: out of 156 formed the largest connected component within 294 PPIs (Figure 3A and **Table S3**)
Genes (163): ARVCF, TIE1, RBMY1F, ATXN7L1, LPL, PSENEN, AHNAK, SCARB1, BMP1, RCN3, TGFA, AGTR2, NRXN1, GALNT6, STEAP1B, CD33, SQSTM1, STK11, IFT54, JPH3, BIN1, CLPTM1, SZT2, RELB, AP4M1, APOC2, ACOT9, ABCA7, TIGIT, SYNGAP1, CLU, AP2A2, PVR, EXOC3L2, SIK1, CEP63, INPP5D, TEX44, CDK15, TEK, HDAC9, BGN, APP, STEAP1, WDR83, FUT4, ZAP70, HERC2, KRTAP10-5, UTS2B, DST, GEMIN7, TCTN1, PMCH, ANKRD22, LIN28B, MARK4, NFKBIZ, TRH, APH1B, SYK, CDC5L, INSIG1, MEOX2, ABI3, TOP1, LLGL2, CCDC134, HNRNPCL2, PTK2B, PPP1R37, CASS4, RHBDF1, APOC1, TMEM94, CDK16, NPHP3, NDUFAF6, PICALM, UTS2R, MS4A4A, UBQLN4, APOC4, TOMM40, RAB20, ADAMTS4, DEPDC5, CHRNA4, BCAM, CD2AP, CDH8, SP6, BCL3, CCDC24, CHRNA2, PRDM7, HSPG2, MYO16, MPZL1, ZNF292, SCIMP, RELN, ANTXR1, CYFIP1, APOE, LYN, CHRNB2, IL6, STK24, VSNL1, UTS2, SAMTOR, SH3RF1, ANGPT4, NCS1, PCSK6, TRHR, C1QTNF2, SPRED2, ACE, ARID1B, IRF2, SS18L1, NXF1, BZW2, CDC42EP2, LIMS2, HIPK3, FIBP, FRMD4A, APOA2, DVL2, YEATS4, HYI, ZCWPW1, ARHGAP26, RAB3D, AHCYL1, CFAP20DC, BDH1, FARP1, NCR2, CHRNB4, TYROBP, NFIC, VKORC1, ABCA1, CR1, HTR3A, PTHLH, TRIM56, BSG, CDC42EP3, EPHA1, CLASRP, NECTIN2, PTPRG, ITFG2, SGCA, SELENOO, HRH1, CHRNA5, GABRA3

Column: NIHMS1854082-supplement-4.xlsx-RWR_prediction-Prioritized_genes_restart_prob_0_4
Caption: out of 156 formed the largest connected component within 294 PPIs (Figure 3A and **Table S3**)
Genes (204): AKR7A3, HSPG2, RELN, BIN1, BDH1, FARP1, PTPRG, PMCH, ZNF320, ZAP70, MTHFD1L, APOC2, APOC1, PTHLH, FANCD2, HDAC9, AP4M1, FRMD4A, ATXN7L1, GOLIM4, JPH3, SELENOO, EFR3A, ZCWPW1, BSG, AHCYL1, SZT2, GALNT6, GEMIN7, FERMT2, APOC4, RHBDF1, CEP63, IL6, TIAM2, INSIG1, SP6, STEAP1, MPZL1, ABCA1, SPSB1, PUS1, PARVB, STK24, CD2AP, SGCA, ADAMTS4, LYN, ZNF292, CNTNAP2, BCAM, DLX5, FAM163A, CR1, PPP1R37, FBXL7, UTS2B, STRADA, SEC24B, HRH1, AHNAK, PAX5, NFIC, CDC42EP2, TRIM56, CDK16, GABRA3, FIBP, EPHA1, SLC4A1AP, UBE2L3, AGTR2, VKORC1, PSENEN, MEGF10, PLPP4, TGFB2, CKAP5, MAPK7, TCTN1, CLPTM1, RCN3, ZNF232, PCSK6, BICRA, WAC, CD33, HNRNPCL2, CLASRP, ARHGAP26, DST, CDC5L, SH3RF1, RAB20, BGN, BMP1, ABI3, CHRNA2, CYCS, MS4A4A, MYO16, OTOF, PCNX1, APOA2, UTS2R, TRH, PVR, NIT2, SYNGAP1, BCL3, CFAP20DC, SIK1, CELF1, LIPG, GABRA2, LAMP1, RELB, FST, STEAP1B, PTK2B, ANGPT4, TOMM40, TYROBP, TMEM94, PICALM, ARVCF, APP, SNX9, SFT2D2, CASS4, HECW1, NCS1, MECOM, NPHP3, EXOC3L2, BCKDK, PAX2, ARID1B, BAALC, CHRNB2, ZNF468, NECTIN2, ELL, GPR180, INPP5D, LIMS2, ITFG2, MADD, APH1B, VSNL1, TOP1, TRHR, RAPGEF6, MICAL2, DSG2, AP2A2, DVL2, RAB3D, MAP4K4, NXF1, LIN28B, ZIM2, ANKRD22, STK11, SQSTM1, G3BP1, EPOP, NCKAP5, NDUFAF6, SCARB1, IFT54, UBQLN4, MAP2K5, ANTXR1, CLU, SCIMP, SYK, YEATS4, FUT4, GLIS3, ATP5PF, CHRNB4, NCR2, DCAF7, HMGA2, NFKBIZ, CDC42EP3, SAMTOR, CCDC134, SPRED2, PRDM7, WDR41, CCDC85C, CCRL2, DEPDC5, HYI, APOE, ACE, HERC2, ABCA7, BZW2, IRF2, MARK4, FNIP1

Column: NIHMS1854082-supplement-4.xlsx-RWR_prediction-Prioritized_genes_restart_prob_0_6
Caption: out of 156 formed the largest connected component within 294 PPIs (Figure 3A and **Table S3**)
Genes (178): ARID1B, SELENOO, TMEM94, IFT54, BCKDK, LIN28B, DLX5, WDR41, NCR2, CFAP20DC, ZCWPW1, RELB, CNTNAP2, BZW2, FANCD2, BSG, MARK4, MAP2K5, STEAP1, YEATS4, EPOP, STRADA, CLPTM1, DCAF7, INSIG1, BICRA, CLASRP, ABI3, INPP5D, AP2A2, APOA2, SCIMP, MS4A4A, BAALC, ANKRD22, SFT2D2, ZNF292, SPRED2, CDC5L, LAMP1, CLU, SNX9, APOC2, HDAC9, MECOM, SYK, TOP1, PCSK6, EFR3A, GOLIM4, HECW1, NCKAP5, RELN, FERMT2, AKR7A3, BCAM, APOE, APH1B, AHCYL1, FARP1, ANGPT4, PTK2B, SIK1, CHRNA2, MADD, SPSB1, SZT2, UBE2L3, CASS4, BGN, PTPRG, SP6, PUS1, GABRA2, RHBDF1, DVL2, IRF2, OTOF, PAX5, CDC42EP3, ZAP70, ZNF232, CDK16, RAB3D, G3BP1, ABCA1, TRH, ACE, BCL3, EXOC3L2, SH3RF1, APOC4, MICAL2, HMGA2, PSENEN, PPP1R37, VSNL1, CCDC85C, SLC4A1AP, AHNAK, PCNX1, MPZL1, FNIP1, LIMS2, HRH1, TCTN1, TGFB2, PLPP4, NCS1, NFIC, ANTXR1, ARVCF, RAB20, UTS2B, CCRL2, APP, CD33, TOMM40, MYO16, BMP1, SCARB1, SYNGAP1, STK11, SEC24B, HYI, TRIM56, RAPGEF6, NECTIN2, ZNF320, LIPG, DSG2, BDH1, PAX2, GLIS3, WAC, PVR, CCDC134, HSPG2, ZNF468, DST, CEP63, SQSTM1, PARVB, GABRA3, CKAP5, AP4M1, ELL, APOC1, MEGF10, ADAMTS4, CD2AP, IL6, ATXN7L1, CYCS, HERC2, STEAP1B, NFKBIZ, GEMIN7, JPH3, ABCA7, FRMD4A, ATP5PF, MAPK7, CELF1, MAP4K4, CR1, NIT2, EPHA1, FBXL7, FAM163A, STK24, FST, MTHFD1L, BIN1, NDUFAF6, GPR180, PICALM, TIAM2

Column: NIHMS1854082-supplement-5.xlsx-detail_proteomics_DEPs-Unnamed_1
Caption: expressed alzRGs such as HOMER2, ABCA1, and HSPG2 (∣log2FC∣ > 1, q < 0.05, **Table S4**)
Genes (123): FAM168A, PLEK, VAV1, CTSC, CD63, EIF2AK2, IFIT1B, LAMP2, ALAD, PLCG2, S100A1, GAP43, APOD, UPP1, PSEN1, GPRIN2, MAPT, HTRA1, GFAP, RAC2, CTSZ, SLC14A1, RUNDC3B, MBP, NAGLU, FLNC, IFIT3, DHRS1, NYAP2, C1QA, PLIN4, SERINC1, ITM2B, OLFML3, RIDA, ANKRD63, TIPE2, ARPC1B, MSN, ANXA3, SYN1, S100B, HDHD3, VIM, C1QC, MAP2, NCF1, SLC13A5, THBS4, CD44, FDPS, C1QB, ACE, CTSS, ITGB2, UGDH, CLIC1, INPP5D, CAPG, APP, HK2, CHLSN, LCP1, S100A6, APOE, RAP1GDS1, PJA2, SNCB, C4B, ARHGDIB, FADD, HSP90AB1, ARHGAP45, CTTN, PTPRC, HEXB, ABCA3, ITGAM, PTPN6, MANBA, PYCARD, ITM2C, TGM1, SPOCK2, VTN, FCGR2B, NRGN, SV2C, CLU, DGKB, ARPP21, TTR, AIF1, CPLX3, MROH1, S100A13, SYT1, FXYD1, PCDH1, OSTC, HCLS1, ISOC2, PRDX6, HEXA, S100A4, ANXA4, B2M, CNN3, CTSD, MAN2B1, GUSB, CD68, TCN2, SKAP2, LPL, PSAP, IGSF5, ABCD3, SLC1A5, PARVG, MYO1F, ICAM1, CD180

Column: NIHMS1854082-supplement-5.xlsx-detail_proteomics_DEPs-Unnamed_6
Caption: expressed alzRGs such as HOMER2, ABCA1, and HSPG2 (∣log2FC∣ > 1, q < 0.05, **Table S4**)
Genes (297): RBX1, S100A4, FLNC, DOCK2, DBI, SYT11, S100B, ARFGEF3, ACP2, AKR1B10, GDAP2, PLGRKT, ABI3, FERMT3, C2orf72, TIMP2, COL25A1, CCDC92B, RUFY2, CDC42, DOCK8, GNS, CYP20A1, GNB4, STAT2, ARHGDIB, EIF2AK2, ANXA4, NDUFS5, PSD, ANO6, PADI2, HACL1, FCGR2B, TRIM47, MYO1F, PLPP4, FABP7, CPLX2, SCPEP1, TLN1, NIBAN2, GPM6A, SDC4, CLIC1, TGM1, PON3, S100A13, APOE, ATG9A, TMED5, AHNAK, PPFIBP1, ANXA5, PLIN4, CLCN6, LMAN1, RENBP, VCAM1, SPNS1, PHF24, C1QB, ANXA2, HSPB8, PSMB10, CASP9, TMEM205, IDS, ARHGAP45, VPS41, SERPINF1, SLIT2, SERPINE2, SPOCK1, SNX18, RNF13, STAT1, RNF213, MSN, PTBP1, HK2, SNX8, SLC6A4, CPNE3, PLCH1, INPP5D, MROH1, NAPRT, MBP, NCSTN, CD68, GNL2, PLP1, PDLIM4, SLC1A5, FYB1, PLCG2, RFT1, TIPE2, ITGB2, PLD4, NRN1, MYO9B, LGMN, LRRC1, IQGAP1, LPCAT3, CTNNA1, HCLS1, ITM2B, SLC1A4, AIF1, LDAH, PLA2G7, DHRS1, MYO1E, CD109, NSDHL, PPIB, STAT3, GTF3C2, CPT2, RNF121, PLTP, SGCE, GFAP, RIDA, ETHE1, SLC13A5, ICAM1, RSU1, GALM, IFIT3, PRDX6, ABCA3, CST3, TST, CRYZL1, NECAP2, CLU, GLIPR2, CSF1R, TAX1BP3, APP, GSN, LAMP2, TCN2, ASPH, SERINC1, NDUFAB1, HTRA1, HEXB, ISG15, SPON1, OSTC, TSPAN15, CD34, EZR, WASHC4, TMEM126B, IFIT1B, MYO6, BAG3, PARP12, CNN3, LGI4, RIGI, ISLR2, SMOC1, CD63, VAV1, CAPG, AMT, LPL, ITGA6, VIM, CTSS, ITGAM, HEXA, SGPL1, PTPN6, CD44, LCP1, UGDH, TLR3, SLC14A1, S100A16, S100A1, ARHGAP17, FDPS, ARL8B, MIF, BIN2, SH3PXD2B, PPP1R18, CCDC90B, CD14, ENTPD1, STS, CD9, SPOCK2, CDK4, ORC4, ITFG1, GRIA2, GBP2, WDR19, BACE1, CA14, SOD3, MAN2B1, LAMP1, CTSZ, MVP, TUBA4A, SEPTIN2, ERBIN, GUSB, ABCA9, S100A11, DAGLB, EPHX1, PSEN1, MTMR10, SOAT1, FMNL3, PYCARD, PSMB8, RUNDC3B, CHADL, ADSS1, PTGIS, MAPT, PTPRC, SKAP2, ITIH3, GAL3ST3, ANXA3, AHNAK2, EPB41L1, OLFML3, HHATL, AQP4, CTSD, ARHGAP1, S100A10, IL1RAP, SLC12A9, SPG21, SLC30A5, VTN, LAMTOR3, NCF1, C3, ALDH1L2, PARVG, NRCAM, ABCA1, SLC39A14, COX6B1, FLNA, MCUR1, CTSC, FUCA2, GNL3, GM2A, NIBAN1, LSP1, GFRA2, ADHFE1, S100A6, LXN, CAMK2B, LGALS1, ADIPOR1, FXYD1, ITM2C, PLEK, THBS4, SLC35F6, NELL2, SLC16A1, NCKAP1L, MLC1, PARVB, UAP1L1, CD180, ADI1, AMPD3, TMEM63B, APOD, C4B, COA6, PNPLA7, ADAM17, NAGLU, ARL8A

Column: NIHMS1854082-supplement-5.xlsx-detail_proteomics_DEPs-Unnamed_11
Caption: expressed alzRGs such as HOMER2, ABCA1, and HSPG2 (∣log2FC∣ > 1, q < 0.05, **Table S4**)
Genes (167): TAGLN2, C1QB, ITM2B, MARK2, CD63, AHSG, ARPC1B, SPOCK2, ANKRD63, C1QA, C1QC, SYN3, PRDX6, GNG13, BASP1, CTSC, IFIT3, NRGN, CLIC4, CNN3, CSF1R, MSN, LAMP2, FDPS, STX1A, PTPN6, SV2C, SLC14A1, HDHD3, KCNJ16, ADSS1, PALM, GPRIN1, GPR37L1, GNG4, RAP1GDS1, APP, ARHGAP45, NAPRT, TSPAN3, SYN1, ICAM1, HSP90AB1, PSAP, CLDN11, EFNB2, APOE, NCKAP1L, MRPL18, RUNDC3B, ATP2B4, RRBP1, PARVG, ARL8A, PLEK, LPL, FADD, AKAP5, PJA2, GPRIN2, ARPP21, RHOC, CPNE5, INPP5D, NGEF, UQCRHL, SDHAF4, BCAS3, AIF1, CHLSN, RAC2, PRRT2, ITGAM, CTTN, UPP1, OLFML3, MBP, SRCIN1, NCAM1, THBS4, HK2, CLU, ANXA5, ALB, ANXA3, FCGR2B, SLC35F6, DHRS1, PTPRC, PLCG2, S100A4, MAP2, PYCARD, SST, NQO1, CD44, RRM1, DGKB, SNCB, SETD7, GFAP, VTN, LCP1, OSTC, SYT10, MAPRE3, DPP10, IFIT1B, MEPCE, IGSF21, ARHGDIB, CTSD, S100A6, TMT1A, SERINC1, MYO1F, APOD, NCF1, CAMK2D, CD68, C4B, GAP43, S100A13, ABCA3, PRKG2, ARPP19, CDH13, DBI, SRSF9, CD180, FLNC, VIM, HEXB, CAPG, HCLS1, ITGB2, MAG, MROH1, PSMB8, CLIC1, LSP1, TIPE2, SKAP2, UGDH, CTSZ, TOMM34, IGSF5, RTN4, ITM2C, ENTPD1, PCDH1, RNF13, HTRA1, NAGLU, GUSB, TGM1, ASIC1, FAM168A, ANXA4, HEXA, CTSS, SLC13A5, DLG3, CAMK2N1, SCG5, NYAP2, CPLX3

Column: NIHMS1854082-supplement-5.xlsx-detail_proteomics_DEPs-Unnamed_16
Caption: expressed alzRGs such as HOMER2, ABCA1, and HSPG2 (∣log2FC∣ > 1, q < 0.05, **Table S4**)
Genes (235): SLC1A5, SESN3, FAM89B, EZR, NCSTN, VTN, SAT2, LCP1, ARL8B, RENBP, LGI4, C3, ANXA5, S100A16, HSPB8, S100A13, MROH1, SNX8, RHBDF1, PSEN1, C1QB, FLYWCH1, C1QA, ITGA6, ABCA3, AHNAK2, CAPG, PCDHB9, CD44, NECAP2, PTBP1, S100B, MAN2B1, RGL1, GSN, NIBAN2, TMED5, SLC39A14, CSF1R, DOCK2, ANKRD44, LGALS1, C1QC, CTSB, GSR, SMOC1, ADSS1, FCGR2B, GPM6A, APOE, OLFML3, LPL, LXN, AKR1B10, C4B, DHRS1, RGS10, S100A6, AQP4, ITIH3, HK2, BIN2, AIF1, MCUR1, CPNE3, ITGAM, CD68, SLC16A1, ARHGAP17, LAMTOR3, CTSC, ANXA3, MYO1E, ARL8A, TIPE2, S100A4, ACP2, AMPD3, CD14, CD9, ITM2C, NAGLU, PLA2G7, RSU1, CTNNAL1, HGSNAT, UGDH, FERMT3, HEXA, GFAP, RUNDC3B, NAPRT, MAN1A1, ADD3, THBS4, RAC2, ITGB2, PARP12, DBI, TGM1, SLC1A4, RNF13, SPNS1, MYO9B, RNF121, PLCG2, ABCD1, ICAM1, BKGD, MSN, CCDC92B, NCKAP1L, PSD, KIF1C, LAMP1, PTER, HTRA1, EHBP1L1, DOCK8, NCF1, TCAF2, SGPL1, ABCA9, PTPN6, PPP1R18, OSTC, FLNC, PLIN3, TRIM47, LAMTOR1, CTSD, SLC35F1, FABP7, VAMP8, GTF3C2, CD63, RNASE4, CDK4, SERPINE2, GAL3ST3, KCNJ10, LAMP2, SLC14A1, GLIPR2, PSMB8, CTSZ, ARHGAP45, CD180, LGMN, VCAM1, ERBIN, STAT3, ITM2B, SLC13A5, TCN2, CAMK2B, JAK1, GFRA2, LMF2, ITPK1, ARPC1B, SPON1, PDLIM4, HCLS1, TUBA4A, INPP5D, SYNPR, AHNAK, SPOCK1, PLTP, SGCE, SCPEP1, VAV1, GNS, NRN1, PLIN4, PLXDC2, ARHGDIB, UAP1L1, CST3, WASF2, SPOCK2, SLC16A3, NPL, SIPA1, PLPP4, SDC4, SLIT2, FXYD1, ABI3, MYO1F, MVP, EPHX1, C2orf72, CLU, RASSF2, PCNA, ALDH1L2, CNN3, ATP11A, SLC6A4, SERPINF1, VIM, ANXA2, APP, PLEK, TLR3, KNG1, PSME1, ADK, CYP4F12, PHYHD1, PYCARD, PTPRC, PARVG, CTSS, ISLR2, COL25A1, ADIPOR1, CLIC1, NELL2, RRBP1, S100A1, PRDX6, SYT11, HSPB1, PSMB10, SLC35F6, FDPS, HEXB, NRCAM, SKAP2, ANXA4, LSP1, GM2A

Column: NIHMS1854082-supplement-5.xlsx-detail_proteomics_DEPs-Unnamed_21
Caption: expressed alzRGs such as HOMER2, ABCA1, and HSPG2 (∣log2FC∣ > 1, q < 0.05, **Table S4**)
Genes (475): LDHB, NBEA, SOD2, GNB1, CADM1, SLC25A4, AHCYL1, C2CD4C, UNC13A, SNAP25, NDUFA13, DLD, DLG4, NPEPPS, ACADL, CTSD, COX5A, VWA8, CANX, DLG2, AP2A2, PDE2A, SLC24A2, COXFA4, DPYSL2, AK4, IMMT, RTN3, NCAM2, IDH1, LAMA5, H1-2, HMGB1, EFR3B, CORO1A, DMXL2, H2AC21, NDUFA11, ARMC1, DNAJC5, NDUFV1, NEFL, MPP2, CLSTN1, PRDX6, MAPK1, ADSS1, USP5, ABAT, TUFM, SLC4A4, GRIA3, ATCAY, CNTN1, CNP, TKT, ATP1A2, HADHA, HNRNPL, LMNA, HK1, PDE1B, NME1, H2AC14, PSMD7, AHI1, HSPA12A, DNAJC6, TLN1, ATP6V1D, ANXA2, PEA15, FERMT2, MPC1, TJP2, HSPA4, NCAM1, SV2A, GOT2, NRXN1, GOT1, GNG12, AP2M1, CCT2, NAP1L5, CNTFR, REG1A, HNRNPD, CACNA2D2, ACO2, CLTC, OSBPL1A, SLC25A3, KCNAB2, CYFIP1, UCHL1, CRYM, QDPR, MAP1A, SDHA, SLC1A2, SIRT2, CYC1, VCAN, ADAM23, NSF, S100A1, PRKACB, GPI, PGM1, SEPTIN2, VSNL1, RPS15, PPP2R1A, NDUFA8, SARS1, PURB, SRSF7, ROGDI, GLS, EIF4A2, GABRA4, ALDH1A1, PC, AAK1, SLC3A2, ACTBL2, RPSA, EFHD2, MYO5A, SCAI, MACROH2A1, ANK2, VAT1L, DES, GJA1, EEF2, NDUFAB1, SGIP1, DHX9, CFL1, MCCC1, STK32C, PPP2CA, PKM, SEPTIN4, DDC, PVALB, G6PD, HUWE1, SLC25A1, SDHB, MYO6, PGRMC1, SYNJ1, ARFGEF3, HADHB, H1-4, SLC25A22, HNRNPU, TH, CALR, SLC12A5, NCKAP1, GPRIN1, CYFIP2, NDUFA9, SCCPDH, DNM1, CRMP1, MATR3, SEMA7A, HSP90B1, CPNE6, ATP5F1B, MADD, TXNRD2, GDI1, SH3GLB2, APRT, UBA1, UQCRC2, KCNA1, CTNND2, BCAS1, MAP6, NDUFS1, SYN2, GPD2, HSPA5, CLASP2, PDHX, APP, EPHX1, ACTB, H2BC11, ARF3, SLC4A1, GNAS, RAB14, ATP5PD, NME2, RDX, YWHAZ, RASAL1, MDH2, ACADVL, ALDH18A1, TPPP, GSN, PDHA1, ATP6V0A1, VCL, ACTA2, DYNC1H1, PSMD2, CCT3, PYGB, ATP2B1, SLC1A3, ACAA2, USP7, HNRNPA3, KCNJ9, APOE, ALB, CKB, STMN1, ATP6V1H, ATP6V1E1, NOS1, C1QBP, CRYAB, OGDH, ALDOC, FSCN1, SCG3, CADPS, SEPTIN3, DDX1, DBN1, NRCAM, ATP4A, PSD3, NDRG2, CNKSR2, SEPTIN8, CARS1, MAPRE3, SLC25A25, ABR, GLUL, CA2, ECI1, ATP6V1A, GAP43, BSN, STXBP1, MYH9, SCG2, CLU, VIM, CDH13, UQCRC1, APOOL, PDIA3, COX4I1, OGDHL, CALB2, GABRA1, ENPP6, MGLL, AHCYL2, SRM, GLUD1, PSD, STX12, BASP1, ACSL6, ARF1, PCSK1N, ATP1A4, SFPQ, GNG4, NEFH, ATAD1, SF3A1, RCC2, ADO, C3, NDUFS3, SLC25A12, CAMK2A, INF2, PCLO, NCDN, RHOG, ATP5PO, ATP5PB, ADGRG1, SH3GL2, ADCY5, ACOT9, ESYT1, ENDOD1, RBBP9, SBF1, RPL7, KPNB1, NFASC, UQCRB, ACADM, ARRB1, SHANK1, EEF1A1, MOG, ARHGAP1, PZP, ACTN1, ATP1B2, ATP6V1B2, EFR3A, SHANK2, VPS50, NDUFB7, CAP1, PLEC, FASN, SERPINH1, FH, NAPB, S100B, ENO1, ADAM22, H2AC1, HNRNPUL1, SYP, RUNDC3A, PPP1R1B, TPRG1L, TOMM70, SLC4A10, SFXN5, CNTNAP2, MSN, CAMK2B, ATP6V1C1, TUBB3, SLC25A5, PRRT2, NTRK2, PADI2, ACTR1A, CTNNA2, HDHD2, PRDX5, ANXA6, GLO1, GDAP1L1, HEXB, ACTC1, LAP3, PCMT1, ACTG1, WDR7, DLG1, NIF3L1, PEBP1, ATP1B1, DNM1L, NT5DC3, STRN, HNRNPR, DDRGK1, HPCAL4, NDRG1, ATP5PF, CKMT1B, CNTNAP1, ASPA, DDX17, ATP2B2, ACLY, ANK3, ACSBG1, CAMK2G, PYGM, ACTN4, OPALIN, SIRPA, CNTN2, CTBP1, NID1, NEFM, GABRB1, NDUFS4, EEA1, GFAP, LTA4H, CYB5R3, LAMB2, PENK, ATP5F1A, HNRNPK, PTPRA, MAP2K1, TPM1, PFKP, MAG, SORBS2, L1CAM, YARS1, USP15, SLC12A2, PIP5K1C, ANK1, MAP2, AMPH, DAAM1, MAPT, GNAO1, INA, ETFA, PRPF8, VDAC1, SYT1, HSP90AB1, FKBP4, HSPA9, CD81, BTBD17, PRDX1, CTNND1, TF, RYR2, HAPLN4, SNCA, AP2A1, SLC25A31, MDH1, MECP2, SYN1, ATP1B3, ATP1A3, CAT, RIMS1, ACAT2, NDUFB4, RACK1, SACM1L, NAPG, PPP2R5D, VAT1, NDUFV2, ATP1A1, OGT, AP2B1, DCTN1, SUCLG1, ARIH1, PPP2R2D, CAND1, FLNA, PPP3CB, NDUFA10, TUBA8, MYO1D, MYL12A, HINT2, BPHL, FAAH, YWHAB, STX1A, CPE, MBP

Column: NIHMS1854082-supplement-5.xlsx-detail_proteomics_DEPs-Unnamed_26
Caption: expressed alzRGs such as HOMER2, ABCA1, and HSPG2 (∣log2FC∣ > 1, q < 0.05, **Table S4**)
Genes (619): SRGAP2, ALAD, CMPK1, TRIO, HSPA4L, SLC12A5, NTRK2, PLEKHB1, HNRNPU, SNRPD2, EEF1G, ARL6IP5, SNCG, CKB, SYT1, PAK1, GNAI1, CLASP2, TUBB2B, PDK3, ASPA, CYRIA, TUBB, COL6A3, DLD, FASN, SNCB, CELF1, YWHAZ, PRMT1, GNAZ, PGBD5, GNB1, GNG13, TARS1, DCTN2, LRRC4B, NEFL, SET, OGDH, HAPLN1, LSAMP, TUBB6, ANXA5, XPNPEP1, H2BC26, TJP1, AK4, HTT, MPP2, MATR3, H2BC15, CPLX2, PSPH, CNP, H2BC18, AP2A2, AMPH, DNM1L, NCKAP1, MACF1, ADGRL1, TNR, NHERF1, ATP8A1, TARDBP, TUBB2A, GABRA1, PTPRZ1, TXNRD1, XPO5, SCN2A, SNX1, ATP1A2, CALB1, TECPR1, CS, ALB, H2AC14, SHANK2, CADM1, HNRNPA2B1, RTN4, RASAL1, ARL3, MBP, KALRN, STRN, NCALD, PPP2R5E, ACADL, MYO18A, GPD2, CANX, LIN7C, AHNAK2, EML2, SIRT2, HNRNPA0, GARS1, ACTN4, HSP90AA1, CALB2, TRAP1, DDX5, WASF1, GSTP1, CLTC, SFPQ, PRKCA, DGKG, GABARAPL1, YWHAE, GPRIN1, DBN1, TTLL12, FAH, LDHA, TUBB3, FLNA, TAGLN3, DCPS, CFL1, ARF3, ENO2, PRKAR2A, DLAT, PGM1, VPS45, ATP6V1B2, GRIA2, ACLY, ROCK2, ATP2B2, PFAS, PPM1F, TUBA1A, ALDH2, PTGDS, DNAJB6, H2AC7, SORBS2, MGLL, APOA1, ADGRB3, SIRPA, DMXL2, CALD1, NCAN, HSPA12A, RPL18A, ATP2A1, APP, GLS, CRK, DPYSL2, RMDN3, SEPTIN3, SLC1A6, IDH2, OPCML, ATP2A2, H1-3, VAT1L, P4HB, CRKL, COL1A1, RAP2B, BTF3, H2BC5, ANK2, MACROH2A1, PSD3, ANLN, GLUD1, ACTC1, EIF3A, CELF2, PDIA3, TUFM, LAP3, SBF1, ATP5PB, CORO1C, UQCRC2, RTCB, NME1, LCP1, ATP6V1C1, ARPC5, TLN2, NPEPPS, UCHL1, FMN2, MTCH2, PGAM1, NCAM2, GDAP1L1, TPM1, TF, ME3, ALDH7A1, ACTR10, PGD, YWHAH, ACTA1, MRAS, ATP6V0D1, CTSD, KCNJ10, LANCL2, FBXO7, CAPZB, DPYSL4, PACSIN1, TALDO1, EPN1, DPYSL5, IGSF8, DNAJC6, ALDH1L1, ACTB, PDHA1, ATP6V1E1, MAP1A, ABAT, ACOT7, NDRG1, CAP2, CORO2B, WDR7, KCNAB2, ADD3, GAD1, CD9, OXCT1, GDI2, PITPNA, HSPE1, SEC14L2, HOOK3, HCFC1, HK1, CDH13, CKAP5, PPP3R1, BDH1, G3BP2, PZP, PCBP2, VSNL1, ACO1, SERPINH1, CAMKV, VAPB, CNTN1, HPCAL4, GDI1, GLUL, CCAR2, UBA2, CA8, NT5M, HSPA8, PPP2R1A, TLN1, PGM2L1, GNA11, H2AC12, HADHA, MYO1D, SF3B1, OLFM1, SNAP91, ATCAY, ENDOD1, INPP4A, ENPP6, RPN2, MINK1, PENK, ADARB1, PCSK1N, DYNC1H1, SCCPDH, ASRGL1, CYC1, ANK1, OTUB1, GNAQ, ADD1, LMNB1, CSNK2A2, CADPS, ABR, LTA4H, SAE1, CALR, AHCYL2, SLC4A4, DLG2, CAMK2G, HNRNPL, NEDD4L, ACTG1, DBI, TPM3, MAP6, AP3M2, SLC25A3, NBEA, ARF4, CNKSR2, CTNND2, HEBP1, ACTR2, UBA1, LRRTM1, ACTN1, MYH11, GAP43, ARF1, PDK2, CORO7, PALM, GOT1, PPIB, H1-2, NCAM1, FAAH, CA2, HDGFL3, H2AC21, GSTM3, MCAT, ARHGAP26, ANXA6, TJP2, SYNGAP1, IDH3A, LIN7A, ITSN1, PTPA, RGS7, SYNCRIP, VAPA, HSPA4, RPE, RPS9, CAMK4, HSPA5, STX1A, ETFA, DPYSL3, MYH10, ITPR1, SLC12A2, TOP2B, ERMN, MARCKS, SCRIB, LGI1, GPI, PDIA6, SRSF3, ARSA, SARS1, PLLP, HSP90AB1, HINT1, ITPR3, PSAT1, NONO, EEF2, OXR1, LAMC1, MLF2, ATP1B1, PLXNA4, GFAP, PTPN11, APOE, EFTUD2, CNOT1, HNRNPLL, ATP2B3, VGF, SERPINB1, PPP3CA, ENOPH1, ACTBL2, PLCL1, UQCRC1, CBR1, MAG, RMND5A, CRMP1, ATP6V1H, MYO5A, HNRNPR, C1QBP, VPS35, CRYM, INPP5A, PDP1, PHB1, SLC25A12, H1-4, NUCLEOLIN, PIP5K1C, ACAT2, DIRAS2, SH3GL2, HDLBP, ARFGAP1, ADD2, EEF1A1, CADM3, QDPR, DLG3, HNRNPM, SLC8A2, KIAA0513, CAND1, ATP1A3, CACNA2D1, SEC61A2, IDH1, AP2B1, ACTR3, LDHB, ALDOC, GANAB, IPO7, HSPD1, NAPB, NDRG2, SLC24A2, COPG2, DLG4, PLEC, DSTN, SYN2, EHD3, FABP5, TPPP3, EIF4A2, BASP1, AP2M1, OGT, NRCAM, OLA1, AGL, CACNA2D2, MAOB, NAP1L1, CTSB, PPFIA2, LGALS1, RYR2, IDE, NEFM, ATP1B3, DAGLA, LRRC7, NEBL, ENO1, WIPI2, DNM1, PPP2R5D, ATP1A1, AP2A1, H2BC17, S100B, TMSB4X, EIF4G2, GLTP, GPM6A, MOG, HSPA2, GSN, AHSG, HSPA1B, MYH9, ACP6, HAP1, PGK1, TKT, SYNRG, APPL1, STIP1, HNRNPD, VCP, VIM, H2BC9, PRPS1, CRIP2, ANP32A, SNCA, PFKP, BSN, PDXK, USP5, ABCB8, SLC6A11, YWHAQ, ALDOA, ATP6V1A, APLP2, BSG, FKBP4, PRKAR1A, VPS13C, APOA2, H2AX, FAM234A, CPNE6, AGPAT1, DDX17, TTYH2, PEBP1, TPI1, SLC17A7, MDH2, CALM1, TPPP, ICAM5, UBA3, SRGAP3, HSP90B1, GAA, CLTB, AAK1, ADSL, PVALB, SYN1, HADHB, XPO1, BAIAP2, FH, NMT1, CAMK2A, SRSF1, SEPTIN8, RAP1GAP, RAB7A, YWHAB, SLC1A3, CTNNB1, ACTR1A, PRPF8, VTI1B, GPD1, INA, BCAT1, OAT, GSTM5, PHB2, GNB2, CAMK2B, DNM3, H2BC12, PKM, MFF, PRDX1, GSTM2, SLC1A2, IDH3B, H4C12, CHMP5, THY1, PCLO, NAP1L4, STXBP1, AP1B1, ALDH1A1, RAB14, ARF5, H4C2, ILF2, RAP1GDS1, RTN1, SLC25A23, SHANK1, SPARCL1, HP1BP3, PYGB, PLCB1, NPM1, CHORDC1, PDHX, PPP3CB, ATP6V0A1, GRIN2B, DIP2A, SSB, PDXP, ADSS1, PEX5L, PLCB4, RHOT1, UQCC1, NEFH, IMMT, ACO2, GRB2, DLG1, GLO1, NME2, GNAO1, PHAF1, CADM2, CORO1A, PEA15, VAT1, PPT1, PDHB, PDCD10, NCDN
